Gene lists read by software from the paper's tables and supplementary files (Rummagene). Names were converted to human gene symbols, whatever the organism studied; row order is not kept.

Genes (96): ATM, ATR, ATRIP, BLM, BRCA1, CCNH, CDK7, CHEK1, CHEK2, CLK2, DDB1, DMC1, DUT, EME2, ERCC1, FANCA, FANCC, FANCD2, FANCE, FANCF, FANCL, FANCM, GEN1, GTF2H1, GTF2H2, GTF2H3, GTF2H4, HUS1, LIG1, LIG3, LIG4, MBD4, MDC1, MGMT, MLH1, MLH3, MNAT1, MPG, MRE11, MSH2, MSH3, MSH4, MSH5, MSH6, MUS81, NEIL1, NEIL2, NEIL3, OGG1, PCNA, PER1, PMS1, PMS2, PNKP, POLB, POLD1, POLE, POLG, POLH, POLL, POLM, POLQ, PRKDC, RAD1, RAD18, RAD23A, RAD23B, RAD50, RAD51, RAD52, RAD54B, RAD54L, RAD9A, RECQL4, RECQL5, RNF168, RNF4, RNF8, RPA1, RPA2, RPA3, SHPRH, SMUG1, SPO11, TDG, TDP1, TOPBP1, TP53, UNG, WRN, XPA, XPC, XRCC1, XRCC2, XRCC3, XRCC4
Column: supp_gkv197_nar-03023-z-2014-File010.xlsx-Sheet1-Unnamed_1
Caption: SUPPLEMENTARY DATA

Paper: PMC4402523
